Paper: PMC10582309
Gene lists read by software from the paper's tables and supplementary files (Rummagene). Names were converted to human gene symbols, whatever the organism studied; row order is not kept.

Column: main.nxml--Gene_Symbol_NCBI_Accesion_Number
Caption: those for which we cannot find any bibliographic reference regarding their association to AML, **Table 12**  The 26 probe sets ranked by their feature importance regarding the predictability of CatBoost. Information such as, probe set's ID, corresponding gene symbols or NCBI accession numbers, blood malignancies and/or other types of cancer they are associated with, as well as, general annotations about the probe sets and the role of the gene products are presented hereAK026267GATA3LOC101926907BEX5DSG2SLC46A3SH2D3ACEACAM3MALLMAN1PATL2TRIM45RPL10FAM153A & FAM153B & FAM153C & LOC100507387 & LOC105377751AW969803PATJAA677700FNDC3AAI309861SERPINI2N63876ADAMTS2CHRNA3AA766704BF507518LOC101593348
Genes (16): LMAN1 RPL10 MAL CHRNA3 DSG2 SLC46A3 SH2D3A PATJ BEX5 TRIM45 SERPINI2 GATA3 ADAMTS2 PATL2 FNDC3A CEACAM3
